Source: Rummagene, which extracts columns of genes from supplementary tables. Genes are given as human symbols even where the study used another organism, and not in the table's order.

Genes (7): MDM2, CDKN1A, BAX, ZMAT3, BBC3, TNFRSF10B, FDXR
Column: v1.xml-Table_3-Gene

Paper: PMC4809642
